Paper: PMC8236812
Source: Rummagene, which extracts columns of genes from supplementary tables. Genes are given as human symbols even where the study used another organism, and not in the table's order.

Column: Table_2.xlsx-Sheet1-Unnamed_0
Caption: Click here for additional data file
Genes (87): A2M ACVR1B ACVRL1 BAK1 CBL CCL7 CCR1 CD14 CD36 CD38 CD44 CD9 CNTFR CRLF2 CSF1 CSF2 CSF2RA CSF2RB CSF3R CXCL1 CXCL10 CXCL11 CXCL13 CXCL3 CXCL9 DNTT EBI3 FAS GRB2 HAX1 HMOX1 IFNAR1 IFNGR1 IFNGR2 IL10RB IL12RB1 IL13RA1 IL15RA IL17RA IL17RB IL18R1 IL1B IL1R1 IL1R2 IL2RA IL2RG IL3RA IL4R IL6 IL6ST IL7 IL9R INHBE IRF1 IRF9 ITGA4 ITGB3 JUN LEPR LTB LTBR MAP3K8 MYD88 OSMR PDGFC PF4 PIK3R5 PIM1 PLA2G2A PTPN1 PTPN11 PTPN2 REG1A SOCS1 SOCS3 STAM2 STAT1 STAT2 STAT3 TGFB1 TLR2 TNF TNFRSF12A TNFRSF1A TNFRSF1B TNFRSF21 TYK2

Column: Table_1.xlsx-Sheet1-Unnamed_1
Caption: A total of 1,473 genes were correlated with UBE2D3 expression in TCGA-GBM dataset ( **Table S1**)  Click here for additional data file
Genes (1315): ABHD10 ABHD5 ABRACL ABRAXAS1 ABT1 ACOT13 ACOT9 ACP1 ACTL6A ACTR10 ACTR3 ACTR6 ACYP2 ADH5 ADI1 ADK ADPGK ADPRM AIG1 AIMP1 AIP AK2 AK3 AKR1A1 ALG13 ALG14 ALG5 ALKBH7 AMD1 AMN1 AMZ2 ANAPC10 ANAPC11 ANAPC13 ANAPC15 ANAPC16 ANKRA2 ANKRD49 ANXA7 AP2S1 AP3S1 APIP APOC1 APOO ARF4 ARFIP1 ARHGAP15 ARL1 ARL11 ARL14EP ARL16 ARL3 ARL5A ARL6 ARL6IP5 ARLN ARMC1 ARMC10 ARMCX6 ARPC2 ARPC3 ARPC4 ARPC5 ARV1 ASCC1 ASNSD1 ATF1 ATG10 ATG12 ATG3 ATG4A ATG4C ATG5 ATOX1 ATP1B3 ATP5F1C ATP5F1E ATP5IF1 ATP5MC1 ATP5MC2 ATP5MC3 ATP5ME ATP5MF ATP5MG ATP5MJ ATP5MK ATP5PB ATP5PD ATP5PF ATP5PO ATP6AP2 ATP6V0B ATP6V0E1 ATP6V1F ATP6V1G1 ATRAID AUH AUP1 AZI2 AZIN1 B2M B9D2 BAG4 BANF1 BBS10 BBS12 BBS4 BCAS2 BET1 BFAR BIRC2 BKGD BLOC1S1 BLOC1S2 BLOC1S5 BLOC1S6 BLZF1 BNIP1 BNIP3L BOD1 BOLA1 BOLA3 BORCS7 BORCS8 BPNT1 BRK1 BST1 BTBD10 BTD BTF3 BTF3L4 BTG1 BUD31 BZW1 C11orf58 C12orf57 C14orf119 C15orf61 C17orf58 C18orf21 C19orf53 C1D C1GALT1C1 C1QA C1QBP C1orf122 C1orf50 C1orf52 C2orf76 C3orf38 C4orf33 C4orf36 C5orf15 C8orf76 CACYBP CALHM6 CALM2 CAMLG CAP1 CAPZA1 CAPZA2 CAT CCDC126 CCDC28A CCDC32 CCDC59 CCDC90B CCNC CCNDBP1 CCNG1 CCNH CCNQ CCRL2 CCT4 CD300A CD47 CD48 CD52 CD58 CD59 CD86 CD9 CDC26 CDC42 CDC42SE2 CDK7 CDKN2AIP CEBPZOS CENPQ CEP20 CEP44 CEPT1 CETN2 CETN3 CFAP36 CFAP68 CFL2 CGRRF1 CHCHD1 CHCHD5 CHCHD7 CHMP1B CHMP2B CHMP5 CIAO2A CIAO2B CIB1 CISD1 CISD2 CISD3 CKLF CLEC4A CLIC1 CLN5 CLNS1A CLTA CMC1 CMC2 CMSS1 CMTM6 CNBP CNEP1R1 CNIH1 CNIH4 CNOT8 COA1 COA3 COA4 COA5 COA6 COMMD1 COMMD10 COMMD2 COMMD3 COMMD5 COMMD6 COMMD7 COMMD8 COMMD9 COPB1 COPRS COPS2 COPS3 COPS4 COPS5 COPS8 COPS9 COPZ1 COQ10B COQ5 COX11 COX14 COX16 COX17 COX18 COX4I1 COX5A COX5B COX6A1 COX6B1 COX7A2 COX7A2L COX7B COX7C COX8A COXFA4 CRADD CRBN CREB3 CREG1 CREM CRIPT CRYL1 CRYZ CRYZL1 CSTA CTBS CUTC CWC15 CWF19L1 CYB5A CYB5R4 CYBA CYC1 CYCS CYRIB CZIB DAD1 DAP3 DAZAP2 DBR1 DCK DCTN3 DCTN6 DCTPP1 DCUN1D1 DCUN1D5 DDX28 DECR1 DEGS1 DERA DERL2 DGUOK DHRS3 DHRS7 DIABLO DIMT1 DMAC1 DNAJA2 DNAJB14 DNAJB9 DNAJC19 DNAJC24 DNAJC8 DPCD DPH3 DPH5 DPM1 DPM3 DPY30 DR1 DRAM2 DRG1 DSTN DTD2 DUSP11 DUSP23 DUT DYNLL1 DYNLT1 DYRK4 EAF2 EAPP EBAG9 EBNA1BP2 ECHS1 EDEM2 EEF1A1 EEF1AKMT1 EEF1B2 EIF1 EIF1B EIF2A EIF2B3 EIF3E EIF3I EIF3K EIF3M EIF4A2 EIF4E EIF4E2 EIF5A ELAC1 ELMOD2 ELOB ELOC ELP5 ELP6 EMC3 EMC4 EMC7 EMG1 ENSA ENY2 ERCC8 ERH ERI3 ERLEC1 ETFA ETFRF1 ETHE1 EVI2A FAABTP FAM114A2 FAM151B FAM162A FAM204A FAM216A FAM229B FASTKD2 FASTKD3 FAU FBXL5 FBXO22 FBXO3 FBXO4 FBXO8 FBXO9 FDX1 FIS1 FNTA FPGT FRG1 FTCDNL1 FTL FUNDC1 FUNDC2 FUOM GABARAP GABARAPL2 GDE1 GDI2 GEMIN2 GEMIN6 GEMIN7 GET3 GFM2 GGPS1 GHITM GIN1 GLA GLO1 GLRX GLRX2 GLRX3 GMFG GNG10 GNG5 GNPDA1 GNPDA2 GOLGA7 GOLT1B GON7 GPN1 GPN3 GPR34 GPR65 GPX1 GPX4 GSKIP GSTO1 GTF2A2 GTF2B GTF2E1 GTF2H1 GTF2H5 GTF3A GTPBP8 GUK1 GYG1 H2AZ1 HADH HAUS1 HAUS4 HAX1 HBP1 HCCS HCFC2 HDDC2 HELQ HERPUD1 HEXA HIGD1A HIKESHI HINT1 HLA-DMB HLA-DRA HMGN4 HNMT HNRNPC HNRNPLL HPF1 HSBP1 HSCB HSD17B11 HSPBAP1 HSPE1 IAH1 IFI27L2 IFNGR1 IFNGR2 IFT20 IFT46 IFT52 IGBP1 IKZF5 IL10 IL10RB IL18 IMMP1L IMMP2L IMP3 ING4 INO80C INTS10 INTS12 INTS14 IPO11 IRAK4 ISCA1 ISCA2 ITGAE ITGB1BP1 ITGB3BP ITM2B JAGN1 JKAMP JTB KANSL2 KATNBL1 KBTBD3 KCMF1 KGD4 KPNA4 KRCC1 KRT10 LAMTOR1 LAMTOR2 LAMTOR3 LAMTOR4 LAMTOR5 LAPTM4A LCMT1 LEPROT LIAS LILRA5 LIN7C LIPT1 LMBRD1 LPAR6 LRMDA LRRC28 LRRC40 LSM1 LSM10 LSM2 LSM3 LSM5 LSM6 LST1 LTAP1 LY86 LY96 LYPLA1 LYPLAL1 LYRM1 LYRM2 LYRM4 LYSET LYSMD2 MAGT1 MANBAL MAP1LC3B MAP3K13 MAT2B MCEE MCTS1 MDH1 MDP1 MEA1 MED11 MED18 MED19 MED21 MED28 MED30 MED31 MED7 MED8 METAP1 METTL23 METTL2A METTL4 METTL5 METTL6 METTL9 MGST2 MGST3 MICOS10 MICOS13 MIEN1 MIER1 MIMS1 MIS12 MISO1 MIX23 MKKS MLX MMADHC MMGT1 MOB4 MOCS2 MORF4L1 MORF4L2 MORN2 MOSPD1 MPC2 MPG MPHOSPH6 MPV17 MRPL1 MRPL11 MRPL13 MRPL14 MRPL15 MRPL16 MRPL17 MRPL18 MRPL20 MRPL21 MRPL22 MRPL24 MRPL27 MRPL3 MRPL30 MRPL32 MRPL33 MRPL34 MRPL36 MRPL39 MRPL40 MRPL43 MRPL44 MRPL45 MRPL46 MRPL47 MRPL48 MRPL49 MRPL50 MRPL51 MRPL52 MRPL54 MRPL57 MRPL58 MRPL9 MRPS10 MRPS11 MRPS12 MRPS14 MRPS15 MRPS16 MRPS18B MRPS18C MRPS21 MRPS22 MRPS23 MRPS27 MRPS28 MRPS33 MRPS35 MRPS7 MRS2 MS4A4A MS4A6A MSR1 MSRB1 MTCH2 MTERF3 MTFMT MTFR1 MTFR1L MTHFD2L MTLN MTMR6 MYCBP MYDGF MYL12B MYL6 MYNN MZT1 NAA20 NAA38 NAT1 NAXE NBDY NCF4 NCK1 NDFIP1 NDUFA1 NDUFA11 NDUFA12 NDUFA13 NDUFA2 NDUFA3 NDUFA6 NDUFA9 NDUFAB1 NDUFAF2 NDUFAF5 NDUFB1 NDUFB10 NDUFB11 NDUFB2 NDUFB3 NDUFB4 NDUFB5 NDUFB6 NDUFB7 NDUFB8 NDUFB9 NDUFC1 NDUFC2 NDUFS3 NDUFS4 NDUFS5 NDUFV2 NECAP2 NEDD8 NEK7 NELFE NENF NEU1 NFU1 NHP2 NIF3L1 NIP7 NIPSNAP3A NIT1 NIT2 NMD3 NME1 NOP10 NOPCHAP1 NPC2 NPM1 NPM3 NSA2 NSL1 NSMCE1 NSMCE2 NSUN3 NTAN1 NTAQ1 NTPCR NUDCD1 NUDCD2 NUDT2 NUP37 NUP54 NUTF2 NXT1 NXT2 OAZ1 OCIAD1 OLA1 ORC4 ORMDL2 OSER1 OST4 OSTC OSTF1 OSTM1 OXSM PACRGL PAIP1 PAIP2 PAK1IP1 PAQR3 PARL PCGF5 PCNP PDCD10 PDCD6 PDE6D PDHB PDRG1 PDZD11 PECR PET100 PEX11B PEX13 PEX19 PEX2 PEX3 PFDN1 PFDN5 PFDN6 PFN1 PGK1 PHB2 PHF5A PHPT1 PIERCE2 PIGBOS1 PIGC PIGF PIGK PIN4 PIP4P2 PLEKHA3 PLGRKT PMPCB PNKD PNO1 POC1B POC5 POLB POLE3 POLE4 POLR1H POLR2C POLR2G POLR2K POLR2L POLR3K POMP POP4 PPA1 PPA2 PPCS PPHLN1 PPIA PPID PPIE PPIH PPIL1 PPIL3 PPP1CA PPP1R2 PPP1R8 PPP2CA PPP2R3C PPP4C PPT1 PRADC1 PRDX1 PRDX3 PRDX4 PRDX5 PRELID1 PRIMPOL PRKAB1 PRKAG1 PRKRA PRR13 PRUNE1 PRXL2C PSENEN PSMA3 PSMA4 PSMA5 PSMA6 PSMA7 PSMB1 PSMB3 PSMB4 PSMB6 PSMC2 PSMC6 PSMD10 PSMD12 PSMD13 PSMD14 PSMD6 PSMD8 PSMD9 PSME1 PSMG1 PSMG2 PTGES3 PTPMT1 PTRH2 PTRHD1 PTS PUS10 PWP1 PYM1 PYROXD1 PYURF RAB1A RAB28 RAB32 RAB33B RAB5IF RAB9A RABAC1 RABEPK RABGGTB RAMAC RAN RANGRF RAP1A RAP1B RAP1GDS1 RBIS RBM7 RBX1 RCHY1 RCN2 RER1 REXO2 RFESD RFK RGS10 RGS18 RHOA RHOC RLIG1 RMP64 RNASE6 RNF113A RNF13 RNF130 RNF139 RNF14 RNF181 RNF41 RNF7 RNFT1 ROMO1 RP2 RPA2 RPA3 RPF1 RPL10 RPL10A RPL12 RPL13A RPL14 RPL15 RPL17 RPL18 RPL18A RPL19 RPL21 RPL22L1 RPL23 RPL23A RPL24 RPL26 RPL26L1 RPL27 RPL27A RPL29 RPL30 RPL31 RPL32 RPL34 RPL35 RPL35A RPL36 RPL36A RPL37A RPL38 RPL39 RPL41 RPL5 RPL7A RPL9 RPLP0 RPLP1 RPLP2 RPN1 RPP25L RPP30 RPS10 RPS11 RPS12 RPS13 RPS14 RPS15 RPS15A RPS16 RPS17 RPS18 RPS19 RPS20 RPS21 RPS23 RPS24 RPS25 RPS27 RPS27A RPS27L RPS29 RPS3 RPS3A RPS4X RPS5 RPS6 RPS7 RPS8 RPS9 RPSA RRP36 RSL1D1 RSL24D1 RTRAF RWDD1 RWDD2A RWDD4 RYK S100A4 S100A6 SAMTOR SAP30 SAR1B SARNP SAT1 SAT2 SCCPDH SCNM1 SCOC SDF2 SDHAF2 SDHAF3 SDHAF4 SDHB SDHC SDHD SEC11A SEC11C SEC22A SEC61B SELENOH SELENOK SELENOS SELENOT SELENOW SENP8 SERF2 SERP1 SERPINB1 SERTAD1 SF3B5 SF3B6 SFR1 SFT2D1 SH3BGRL SHLD1 SIRAL1 SKIC8 SKP1 SLC25A11 SLC25A14 SLC25A26 SLC25A3 SLC25A46 SLC25A5 SLC35A1 SLC35A5 SLC35D2 SLC66A3 SLIRP SMIM12 SMIM14 SMIM19 SMIM20 SMIM26 SMIM30 SMIM7 SMNDC1 SMPD2 SNAP23 SNAPC5 SNAPIN SNRNP27 SNRNP40 SNRPB2 SNRPC SNRPD1 SNRPD2 SNRPF SNRPG SNUPN SNX11 SNX17 SNX2 SNX3 SNX6 SOD1 SPATA7 SPCS1 SPCS2 SPCS3 SPG21 SPPL2A SPTSSA SQOR SRA1 SREK1IP1 SRGN SRI SRP14 SRP19 SRP9 SRPRB SRSF3 SRSF7 SS18L2 SSBP1 SSR2 SSR3 SSR4 STARD3NL STK16 STMP1 STN1 STOML2 STRAP STX12 STX18 STX5 STX8 SUCLG1 SUMO1 SUMO2 SUMO3 SUPT4H1 SURF1 SVBP SYNGR2 SYS1 TACO1 TAF11 TAF12 TAF13 TAF7 TANK TATDN1 TATDN3 TBC1D15 TBC1D19 TBC1D23 TBCA TCEAL1 TCEAL8 TDP2 TEFM TENT2 TFB2M TGDS THAP1 THAP5 THAP6 THOC7 THYN1 TIMM10 TIMM10B TIMM17A TIMM23 TIMM8A TIMM8B TIMM9 TIMMDC1 TIPE2 TIPRL TM2D1 TM2D2 TMA16 TMA7 TMBIM4 TMCO1 TMED2 TMED3 TMED5 TMED7 TMEM101 TMEM106B TMEM126A TMEM126B TMEM128 TMEM141 TMEM147 TMEM14A TMEM14B TMEM14C TMEM165 TMEM179B TMEM18 TMEM182 TMEM183A TMEM208 TMEM218 TMEM219 TMEM223 TMEM230 TMEM256 TMEM258 TMEM263 TMEM267 TMEM35B TMEM38B TMEM42 TMEM50A TMEM50B TMEM59 TMEM62 TMEM68 TMEM70 TMEM9 TMLHE TMSB10 TMSB4X TMX2 TOMM22 TOMM5 TOMM7 TP53RK TPMT TPRKB TPT1 TRAM1 TRAPPC1 TRAPPC13 TRAPPC2B TRAPPC2L TRAPPC3 TREM2 TRIAP1 TRMO TRMT10C TRMT112 TRMT61B TRNAU1AP TRUB1 TSEN15 TSG101 TSLIG1 TSN TSNAX TTC1 TTC33 TTC9C TUBA1C TUBD1 TUSC2 TWF1 TXNDC12 TXNDC15 TXNDC17 TXNDC9 TXNL1 TYROBP TYW2 UBA3 UBA52 UBAC2 UBE2A UBE2B UBE2D1 UBE2D2 UBE2D3 UBE2E1 UBE2F UBE2K UBE2N UBE2Q2 UBE2W UBL5 UBLCP1 UBXN8 UCHL3 UFC1 UMAD1 UNC50 UQCC2 UQCC4 UQCC5 UQCC6 UQCR10 UQCRB UQCRC2 UQCRFS1 UQCRH UQCRHL UQCRQ UROD USF1 USP15 UTP11 UTP18 UXT VAMP4 VAMP5 VAMP8 VBP1 VCF2 VDAC3 VKORC1 VMP1 VNN2 VPS26A VPS29 VPS33A VSIG4 WASHC3 WDR41 WDR83OS WDSUB1 WTAP XRCC4 XTBD1 YAE1 YAF2 YIF1A YIPF1 YIPF5 YPEL5 YWHAE YWHAQ YWHAZ ZBED11 ZC3H15 ZCCHC10 ZCCHC17 ZCCHC4 ZCCHC9 ZCRB1 ZFAND1 ZFAND2A ZFAND6 ZMPSTE24 ZNF277 ZNF32 ZNF35 ZNF511 ZNF593 ZNF622 ZNF627 ZNF691 ZNHIT1 ZNHIT3 ZNRF2 ZSWIM7
